Paper: PMC11851146
Source: Rummagene, which extracts columns of genes from supplementary tables. Genes are given as human symbols even where the study used another organism, and not in the table's order.

Column: CAR-21-7-491.nxml-Table_4-Variable; CAR-21-7-491.nxml-Table_5-Parameter
Genes (6): OCA2 SHBG IL6 BRD2 CRP PLOD1
